Paper: PMC9213555
Gene lists read by software from the paper's tables and supplementary files (Rummagene). Names were converted to human gene symbols, whatever the organism studied; row order is not kept.

Column: 41598_2022_14548_MOESM2_ESM.xlsx-Table_S1-Unnamed_6
Caption: Supplementary Information 2
Genes (87): HLA-DQB1, SLCO1B1, MEF2A, TENT5B, HSD17B11, PPP6R2, LIPG, CETP, GRID1, PCSK9, CYP7A1, AKR1A1, PURG, DLK1, TRPS1, EBF2, PEX10, LDLR, ADAR, UGT2B7, DGAT2, ASH1L, MAFB, BCAS1, BCL7C, PADI1, POU2F3, HTR4, DOK7, RAB2A, EXOC4, APOE, CYP24A1, CADM2, CELSR2, ABCA1, SDR42E1, RETREG3, KIF20B, USP3, GALNT2, VGF, ZNF680, PPP1R13B, NPHS1, ALDH1A2, CARMIL1, FOXO6, DSG1, RABGAP1, COG5, EHBP1, ZNF491, SEC23A, SUGP1, DCST2, DOCK7, PLA2G3, MED23, GATA4, SERPINB11, APOC1, REST, PEAK1, KLK10, PDILT, NRIP1, APOB, GC, CNOT3, RBM6, ZPR1, SULT2A1, PDE3B, MAGED1, CYP2R1, CPS1, MAT1A, SAXO6, HAL, CUX2, UGT2B4, ADH1B, SHANK2, ABO, CYP26A1, GCKR
